Paper: PMC7083049
Source: Rummagene, which extracts columns of genes from supplementary tables. Genes are given as human symbols even where the study used another organism, and not in the table's order.

Column: v1.xml-Table_1-Protein
Genes (7): KAT5, NSD2, FANCD2, KDM4A, KMT5A, MBTD1, L3MBTL1
